Paper: PMC13760813
Gene lists read by software from the paper's tables and supplementary files (Rummagene). Names were converted to human gene symbols, whatever the organism studied; row order is not kept.

Column: 13293_2026_1012_MOESM3_ESM.xlsx-Table_S1-Supplementary_Table_1_Proteins_related_to_extracellular_matrix_structure_and_stiffness
Genes (85): ACTN1 ACTN4 ADAM10 ADAM17 AKT2 APBB1IP APP B3GAT3 BCAR1 BGN BSG CAPN1 CAPN2 CAV1 CAV2 CD151 CD44 CDC42 CERT1 COL12A1 COL14A1 COL15A1 COL18A1 COL1A1 COL1A2 COL3A1 COL4A1 COL4A2 COL5A1 COL5A2 COL6A1 COL6A2 COL6A5 COL6A6 COLEC12 COLGALT1 CTSL DCN FBN1 FERMT2 FLNA FLNB FMOD FN1 HSPG2 ILK ITGA1 ITGA5 ITGAV ITGB1 ITGB3 LAMA2 LAMA4 LAMA5 LAMB1 LAMB2 LAMC1 LOX LOXL1 LOXL2 LUM MMP2 MYH10 MYH9 MYLK PIEZO1 PLEC PLOD1 PLOD3 POSTN PXN RHOA ROCK1 ROCK2 SPARC SRC TGM2 THBS1 THBS3 THBS4 TLN1 TLN2 VCAN VCL YAP1
